Gene lists read by software from the paper's tables and supplementary files (Rummagene). Names were converted to human gene symbols, whatever the organism studied; row order is not kept.

Genes (240): ABCC1, ACO1, ACSF2, ACSL3, ACSL4, ACVR1B, AGPAT3, AIFM2, AKR1C1, AKR1C2, AKR1C3, ALB, ALOX12, ALOX12B, ALOX15, ALOX15B, ALOX5, ALOXE3, ANGPTL7, ANO6, ARRDC3, ASNS, ATF3, ATF4, ATG13, ATG16L1, ATG3, ATG4D, ATG5, ATG7, ATM, ATP5MC3, ATP6V1G2, AURKA, BACH1, BAP1, BECN1, BID, BMAL1, BNIP3, BRD4, CA9, CAPG, CARS1, CAV1, CBS, CD44, CDKN1A, CDKN2A, CDO1, CEBPG, CHAC1, CHMP5, CHMP6, CISD1, CISD2, CS, CXCL2, CYBB, DDIT3, DDIT4, DNAJB6, DPP4, DRD4, DRD5, DUOX1, DUOX2, DUSP1, EGFR, EGLN2, EIF2AK4, EIF2S1, ELAVL1, EMC2, ENPP2, EPAS1, FADS2, FANCD2, FBXW7, FH, FLT3, FTH1, FTL, FTMT, G6PD, GABARAPL1, GABARAPL2, GABPB1, GCH1, GCLC, GDF15, GLS2, GOT1, GPT2, GPX2, GPX4, HAMP, HAVCR1, HBA1, HELLS, HERPUD1, HIC1, HIF1A, HILPDA, HMGB1, HMOX1, HNF4A, HRAS, HSD17B11, HSF1, HSPA5, HSPB1, IDH1, IFNG, IL33, IL6, IREB2, ISCU, JDP2, JUN, KEAP1, KLHL24, KRAS, LAMP2, LONP1, LPCAT3, LPIN1, LURAP1L, MAFG, MAP1LC3A, MAP3K5, MAPK1, MAPK14, MAPK3, MAPK8, MAPK9, MIOX, MT1G, MT3, MTDH, MTOR, MUC1, MYB, NCF2, NCOA4, NF2, NFE2L2, NFS1, NGB, NNMT, NOS2, NOX1, NOX3, NOX4, NOX5, NQO1, NRAS, OTUB1, OXSR1, PANX1, PCK2, PEBP1, PGD, PHKG2, PIK3CA, PLIN2, PLIN4, PML, PRDX1, PRDX6, PRKAA1, PRKAA2, PROM2, PSAT1, PTGS2, RB1, RELA, RGS4, RIPK1, RPL8, RRM2, SAT1, SCD, SCP2, SELENOS, SESN2, SETD1B, SIRT1, SLC1A4, SLC1A5, SLC2A1, SLC2A12, SLC2A14, SLC2A3, SLC2A6, SLC2A8, SLC38A1, SLC3A2, SLC40A1, SLC7A11, SLC7A5, SNX4, SOCS1, SP1, SQSTM1, SRC, SRXN1, STAT3, STEAP3, STMN1, TF, TFAP2C, TFR2, TFRC, TGFBR1, TLR4, TMBIM4, TNFAIP3, TP53, TP63, TRIB3, TSC22D3, TUBE1, TXNIP, TXNRD1, UBC, ULK1, ULK2, VDAC2, VEGFA, VLDLR, WIPI1, WIPI2, XBP1, YWHAE, YY1AP1, ZEB1, ZFP36, ZFP69B, ZNF419
Column: DataSheet1.xlsx-Table_S1-Driver
Caption: Click here for additional data file

Genes (240): ABCC1, ACO1, ACSF2, ACSL3, ACSL4, ACVR1B, AGPAT3, AIFM2, AKR1C1, AKR1C2, AKR1C3, ALB, ALOX12, ALOX12B, ALOX15, ALOX15B, ALOX5, ALOXE3, ANGPTL7, ANO6, ARRDC3, ASNS, ATF3, ATF4, ATG13, ATG16L1, ATG3, ATG4D, ATG5, ATG7, ATM, ATP5MC3, ATP6V1G2, AURKA, BACH1, BAP1, BECN1, BID, BMAL1, BNIP3, BRD4, CA9, CAPG, CARS1, CAV1, CBS, CD44, CDKN1A, CDKN2A, CDO1, CEBPG, CHAC1, CHMP5, CHMP6, CISD1, CISD2, CS, CXCL2, CYBB, DDIT3, DDIT4, DNAJB6, DPP4, DRD4, DRD5, DUOX1, DUOX2, DUSP1, EGFR, EGLN2, EIF2AK4, EIF2S1, ELAVL1, EMC2, ENPP2, EPAS1, FADS2, FANCD2, FBXW7, FH, FLT3, FTH1, FTL, FTMT, G6PD, GABARAPL1, GABARAPL2, GABPB1, GCH1, GCLC, GDF15, GLS2, GOT1, GPT2, GPX2, GPX4, HAMP, HBA1, HELLS, HERPUD1, HIC1, HIF1A, HILPDA, HMGB1, HMOX1, HNF4A, HRAS, HSD17B11, HSF1, HSPA5, HSPB1, IDH1, IFNG, IL33, IL6, IREB2, ISCU, JDP2, JUN, KEAP1, KLHL24, KRAS, LAMP2, LONP1, LPCAT3, LPIN1, LURAP1L, MAFG, MAP1LC3A, MAP3K5, MAPK1, MAPK14, MAPK3, MAPK8, MAPK9, MIOX, MT1G, MT3, MTDH, MTOR, MUC1, MYB, NCF2, NCOA4, NF2, NFE2L2, NFS1, NGB, NNMT, NOS2, NOX1, NOX3, NOX4, NOX5, NQO1, NRAS, OTUB1, OXSR1, PANX1, PCK2, PEBP1, PGD, PHKG2, PIK3CA, PLIN2, PLIN4, PML, PRDX1, PRDX6, PRKAA1, PRKAA2, PROM2, PSAT1, PTGS2, RB1, RELA, RGS4, RIPK1, RPL8, RRM2, SAT1, SCD, SCP2, SELENOS, SESN2, SETD1B, SIRT1, SLC1A4, SLC1A5, SLC2A1, SLC2A12, SLC2A14, SLC2A3, SLC2A6, SLC2A8, SLC38A1, SLC3A2, SLC40A1, SLC7A11, SLC7A5, SNX4, SOCS1, SP1, SQSTM1, SRC, SRXN1, STAT3, STEAP3, STMN1, TAFAZZIN, TF, TFAP2C, TFR2, TFRC, TGFBR1, TLR4, TMBIM4, TNFAIP3, TP53, TP63, TRIB3, TSC22D3, TUBE1, TXNIP, TXNRD1, UBC, ULK1, ULK2, VDAC2, VEGFA, VLDLR, WIPI1, WIPI2, XBP1, YWHAE, YY1AP1, ZEB1, ZFP36, ZFP69B, ZNF419
Column: DataSheet1.xlsx-Table_S1-Unnamed_2
Caption: Click here for additional data file

Genes (60): ABCC1, ALOX12, ALOX15, ANGPTL7, ASNS, AURKA, BID, CA9, CAV1, CBS, CDKN2A, CDO1, CXCL2, DDIT3, DDIT4, DRD4, DRD5, DUSP1, EGFR, GCLC, GOT1, GPT2, HELLS, HIF1A, HNF4A, IFNG, IL33, LPIN1, MIOX, MT3, NCF2, NGB, NOX4, NOX5, PANX1, PLIN2, PLIN4, PML, PRKAA2, PTGS2, RGS4, RRM2, SLC1A4, SLC2A1, SLC2A14, SLC2A6, SLC3A2, SLC7A11, SLC7A5, SOCS1, STMN1, TF, TFR2, TFRC, TGFBR1, TP63, TRIB3, TXNRD1, VEGFA, ZFP36
Column: DataSheet1.xlsx-Table_S3-gene
Caption: Click here for additional data file

Genes (24): ACSL3, ALOX12B, ALOXE3, ANO6, AURKA, CAV1, DUOX1, EGLN2, EIF2AK4, GABARAPL1, GOT1, LPIN1, MAPK3, NNMT, NRAS, PCK2, PHKG2, PLIN4, PRKAA2, PSAT1, RPL8, RRM2, TUBE1, ZEB1
Column: DataSheet1.xlsx-Table_S5-Gene
Caption: Click here for additional data file

Paper: PMC8921664
